Paper: PMC9979536
Source: Rummagene, which extracts columns of genes from supplementary tables. Genes are given as human symbols even where the study used another organism, and not in the table's order.

Column: 13148_2023_1453_MOESM1_ESM.xlsx-11_frequently_affected_iDMRs-gene
Caption: been reported more than ten years after the publication of the first MLID family [**1**]  Additional file 1. Table S1 Studies reporting on screening for MLID in ImpDis cohorts. Table S2 MS-MLPA results in the study population. DNA methylation alterations of 13 imprinted DMRs in 25 BWS/MLID and eleven SRS/MLID patients are shown. Oocyte-derived gDMRs are marked in red, sperm-derived gDMRs in blue. Table S3 ImprintSeq results. Mean methylation levels (MMLs) per locus and patient. The extent of methylation is shown by a colour gradient (red = high MML; green = low MML). The mean MML of the BWS/MLID and SRS/MLID group and its standard deviation from the control’s MML as well as the frequency of LOMs/GOMs per iDMR are listed below. Table S4 Application of the molecular MLID criteria proposed by Ochoa et al. (9) in the 27 patients examined by ImprintSeq. Table S5 Physical positions (CGRCh37/hg19) of the iDMRs analysed by MS-MLPA and ImprintSeq. Table S6 Discrepancy findings between MS-MLPA and ImprintSeq. In five iDMRs, discrepant results were examined by pyrosequencing. Table S7 WES results in our cohort. Pathogenic variants detected in NLRP2, NLRP5, and PADI6 in the six families for which data from NGS approaches have been published previously (14-16). The yet unpublished variant in NLRP7 is marked in red. Table S8 Clinical scores of the BWS/MLID (a) and SRS/MLID (b) patients, leaned on the BWS spectrum (BWSp)-scoring system suggested by Brioude et al. (17) and the Netchine-Harbison clinical scoring system (NH-CSS)(18). The frequency of clinical features of MLID patients is compared with those of single-locus patients of previously published studies (36, 38). Table S9 Birth parameters of the BWS/MLID and SRS/MLID patients, compared with those of single-locus patients from previously published studies (36, 38). Table S10 Reproductive history of the MLID mothers. Table S11 Functional properties of iDMRs with currently unknown clinical relevance but often affected in BWS/MLID or SRS/MLID patients
Genes (5): DIRAS3, MAGEL2, SNRPN, ZNF331, ZNF597
